Paper: PMC6677790
Source: Rummagene, which extracts columns of genes from supplementary tables. Genes are given as human symbols even where the study used another organism, and not in the table's order.

Column: mmc4.xlsx-Sheet1-Gene_symbol
Caption: precise correlation between selection and the altered physiological traits of BMs relative to BXs (**Table S26**)  Table S26. Functional Genes Located in the Selective Sweep Regions in BMs Compared with BXs, Related to Figure 6
Genes (158): A4GNT, ACKR5, ADAMTS4, ANAPC5, APCS, APOA2, AQP7, ARHGAP30, ARHGEF25, ARMC8, ASIC1, ATP6V1H, B4GALNT1, B4GALT3, BAG1, C9, CAB39, CACNA2D4, CALCB, CAND2, CCAR1, CCDC181, CD247, CDV3, CHCHD6, CHMP5, CIBAR1, CLXN, COXFA4L2, CREG1, CRY1, CYP7A1, CYTH1, DBR1, DBX2, DCP1B, DCTN2, DEDD, DGKA, DGKB, DNAJC14, DPF2, DPP10, DSC1, DTNA, DTX3, EDNRA, EFCAB12, ELP4, F11R, F5, FAM110B, FCER1G, FRMD8, GALNT1, GARIN6, GAS2L3, GP9, GPR55, HCN1, HIBADH, HOXC4, HSPB8, IFT122, IL20RB, IMMP1L, KCNK2, KIF5A, KLHDC9, KRT80, LRP6, LRRC52, LTBP3, MBD4, MFSD11, MMP19, MTERF2, MYO1A, NAB2, NDUFS2, NECTIN4, NELL2, NEMP1, NFX1, NIT1, NMNAT3, NR1I3, NTMT2, NXPH4, OLFML2B, ORMDL2, PBX1, PDC, PFDN2, PIK3CD, PIP4K2C, PPARG, PPOX, PRDM16, PRRX1, PTGER4, PYM1, R3HDM2, RAB43, RAB6B, RACGAP1, RBM12B, RBSN, RNF34, RPL32, RXRG, SCYL1, SDCBP, SELL, SELP, SH2D1B, SHMT2, SLC10A7, SLC19A2, SLC25A45, SLC35G2, SLC38A1, SLCO2A1, SMARCD1, SNAI2, SOX14, SPINK4, SPP2, SRPRB, SRRM4, STAC3, STAG1, STAT6, SUMF1, TAC3, TF, TGS1, TIGD3, TMEM263, TMEM45A, TMEM67, TMEM68, TOMM40L, TOPBP1, TRH, TRPM8, TSTD1, TTC33, UAP1, UBXN2B, UCK2, UFC1, UHMK1, USF1, USP21, VWF, ZBTB39, ZNF24

Column: mmc3.xlsx-positive_gene_function-Gene_Name
Caption: and Duroc by estimating ω values (nonsynonymous/synonymous rate ratio [Ka/Ks]), respectively (Tables S22 and **S23**)  Table S23. Duroc Positively Selected Genes and Their Functional Enrichment, Related to Figure 5
Genes (954): ABCA1, ABCC6, ABCC9, ABCD3, ABCD4, ABCE1, ACER2, ACO2, ACP7, ADAM12, ADAMTS12, ADAMTS18, ADAMTS7, ADCK5, ADCY2, ADD1, ADGRA2, ADGRF5, ADGRL3, ADORA1, ADPRM, AGPAT1, AGXT, AKAP11, AKT1, AKT1S1, AKT2, ALDH16A1, ALDH1L2, ALDH4A1, ALG3, ALKBH8, ALOX5, ALOXE3, ALPK1, ALX4, AMBP, AMDHD1, AMFR, ANAPC10, ANKDD1A, ANKLE1, ANKMY1, ANKRD55, ANKRD6, ANO2, ANXA6, APC, APRT, ARHGAP20, ARHGAP26, ARHGAP28, ARHGDIG, ARHGEF10, ARHGEF33, ARHGEF40, ARID2, ARMC7, ARMC8, ARMC9, ARPC4, ARSJ, ART1, ASAP1, ASB10, ASNS, ASPHD1, ASPM, ASTE1, ASXL3, ATE1, ATF6B, ATL2, ATP10A, ATP11B, ATP13A4, ATP4A, ATP8B2, ATP9B, AXL, AZGP1, AZIN2, B3GALT5, BAHCC1, BANK1, BARX1, BBS2, BCHE, BCL11B, BCL7A, BEGAIN, BICRA, BIN3, BLMH, BLTP3A, BMAL2, BOK, BPHL, BPIFB3, BPIFC, BPTF, BRCA2, BRF1, BRICD5, BUD23, C6, C7, CA11, CA5A, CACNA1A, CACNA1D, CACNA1S, CALD1, CAMSAP2, CAPN12, CAPN15, CARD10, CARD9, CARM1, CARMIL1, CASK, CBX1, CBY2, CCAR2, CCDC112, CCDC13, CCDC141, CCDC174, CCDC186, CCDC188, CCDC63, CCDC81, CCNT1, CCT8, CD83, CDC42, CDH16, CDH6, CDK15, CDK5, CDKN1A, CDV3, CDX1, CDX2, CEL, CELSR2, CEP131, CEP170B, CEP290, CEP350, CEP76, CEPT1, CERT1, CES3, CGREF1, CHADL, CHD9, CHRNA2, CHRNG, CIBAR2, CIITA, CLASRP, CLEC11A, CLMN, CLU, CLUL1, CLXN, CMTM6, CMTR1, CNDP2, CNGA3, CNGB1, CNTN2, CNTN6, COBLL1, COIL, COL11A2, COL25A1, COL26A1, COL4A3, COL6A3, COLQ, COMMD10, COMMD9, CORO6, CPAMD8, CPS1, CPSF3, CRELD1, CRLF3, CRTC1, CS, CSMD2, CSNK1G1, CSRP3, CSTF3, CTTNBP2, CUEDC1, CUL2, CUL4B, CUX2, CYP27B1, CYSTM1, DAAM2, DALRD3, DARS2, DCHS2, DDX1, DDX5, DEDD2, DENND6A, DEPTOR, DESI1, DGKD, DIPK1B, DIXDC1, DLEC1, DNAH17, DNAH2, DNAH5, DNAH8, DNAH9, DNAJB13, DNAJC21, DNASE1, DNASE1L2, DNM1, DNPEP, DOCK11, DOCK3, DOK2, DOLPP1, DPH7, DPP6, DRD4, DSCAM, DSCAML1, DTL, DTX1, DTX3L, DUSP8, DVL2, DYSF, DZIP1, ECE1, ECT2, EEA1, EEF1E1, EFCAB6, EGLN2, EGR2, ELMO3, EMID1, EML5, ENTPD4, EPB41L3, EPHX1, EPS8L3, ERCC4, ERCC6, ERRFI1, ESCO2, ESPL1, EXOC3L4, EXOC6, EXOC6B, EXTL1, EXTL3, F13B, F3, FAAP100, FAM114A1, FAM181A, FAM186A, FAM186B, FAM193B, FAM43B, FARSA, FAT1, FAT2, FAT4, FBF1, FBXL14, FBXL8, FBXW2, FCHSD2, FECH, FER1L6, FGF18, FHIT, FKBP15, FKBP4, FKBP6, FLNA, FLOT2, FMNL2, FN1, FNDC1, FNDC7, FNDC8, FOXJ2, FOXL2, FOXP3, FRMD1, FRMD3, FRMD4B, FRY, FTCD, FUBP3, FXN, FXYD5, GAA, GAB1, GAK, GALNT12, GAPDHS, GAS7, GCM2, GFI1, GLP2R, GLT1D1, GMPPA, GPAM, GPAT2, GPAT4, GPATCH2, GPRIN1, GPRIN2, GPS1, GRAMD1A, GRB7, GREB1L, GRIA2, GRID2IP, GRM4, GSE1, GSTCD, GTF2H4, GTF2IRD1, GULP1, HAPLN4, HCFC1, HDX, HEATR1, HFM1, HGS, HIP1, HIRIP3, HIVEP3, HMCN2, HMGXB4, HNRNPL, HNRNPUL1, HOOK1, HOXB3, HOXD11, HPS5, HPS6, HR, HSP90B1, HSPA2, HSPA5, HUNK, ID3, IFT122, IFT140, IFT172, IGDCC3, IGHMBP2, IGSF3, IGSF9B, IKZF4, IL13, IL17RC, IL17REL, IL2, IL2RG, ILDR1, IMMP1L, INPP4A, INPPL1, INTS11, INTS8, INVS, IPCEF1, IQCE, IQCK, IRAG1, IRAK1, IREB2, IRF2BPL, IRGQ, IRX3, IRX4, IRX5, ISG20, ITGB8, JADE1, JMJD6, JUND, JUP, KANSL1L, KAT6A, KCNA7, KCNH1, KCNIP2, KCNJ3, KCTD8, KEL, KHDC4, KHK, KIAA0319, KIAA0586, KIAA1671, KIAA1755, KIF14, KIF1A, KIF21A, KIF6, KLF6, KLHL33, KLHL5, KMT2B, KMT5C, KNDC1, KRT39, L3MBTL1, LAMA1, LAMA2, LAMC3, LAMP2, LAMP3, LANCL2, LAP3, LARP7, LARS1, LCAT, LCORL, LDB2, LDB3, LENG8, LIAS, LIX1, LLGL1, LLGL2, LNX2, LPCAT1, LPIN3, LRCH3, LRFN3, LRIT2, LRP8, LRRC41, LRRC59, LRRC7, LRRC8B, LRRIQ1, LRRN4CL, LSG1, LSR, LTA4H, LTB, LY86, LYAR, MAEA, MAFA, MAGIX, MALRD1, MANSC1, MAP2K5, MAP6, MAP7D1, MAPK10, MAPK8, MAPK8IP2, MAPK8IP3, MAST3, MBD6, MBOAT2, MBOAT4, MCM8, MDC1, MEAK7, MECP2, MED25, MEIOC, MGAT4C, MID2, MIDEAS, MIER1, MIER2, MIGA2, MIMS1, MLLT3, MMP14, MMRN2, MN1, MOCS2, MOGAT1, MORN5, MRC2, MROH2B, MRPL18, MRPL35, MRPS31, MTFP1, MTFR1, MTHFD1L, MTHFD2L, MTHFSD, MTNR1B, MTRR, MTUS1, MUC1, MVB12A, MXD3, MYB, MYH11, MYH9, MYLIP, MYO15B, MYO16, MYO1D, MYO1H, MYO5B, MYOCD, MYOM2, MYOZ3, N4BP2, NACAD, NAGA, NATD1, NBAS, NCKAP5, NCLN, NCOA3, NCOA4, NEFH, NELFA, NELFE, NEXMIF, NFIC, NFKBIZ, NHERF2, NHSL2, NHSL3, NIBAN3, NKD2, NKPD1, NME3, NOD1, NOP2, NOSTRIN, NOTCH4, NOXA1, NPAS3, NPC1, NPTX1, NR3C1, NSUN2, NT5C1A, NTM, NTN4, NTNG2, NUAK2, NUBPL, NUDT22, OAF, OBSCN, OGG1, OLA1, OLFM3, OLFML1, OPLAH, OSBPL7, OSCAR, OTOF, OTOG, P3H1, PABPN1L, PACS2, PAH, PAK1IP1, PAK5, PALMD, PAPLN, PARP1, PBX2, PCID2, PCSK9, PCYOX1L, PDCD7, PDE1C, PDE3B, PDHX, PDIA2, PDLIM4, PDSS1, PDZD2, PDZD4, PDZD7, PEF1, PELI2, PELP1, PES1, PEX3, PFAS, PGAP2, PGD, PGM3, PHACTR2, PHC2, PHF19, PIGH, PIH1D2, PIK3AP1, PIK3C2A, PISD, PITX3, PJVK, PKHD1L1, PKN3, PLAT, PLCB3, PLEKHG1, PLEKHH3, PLPP5, PLRG1, PLXNA3, PLXNB1, PMEPA1, PNLIP, PNLIPRP1, PNPLA8, POLD3, POU6F1, PPM1B, PPP1R37, PPRC1, PRAG1, PRAM1, PRDM1, PRDM16, PRDM6, PREX1, PRKCA, PRLR, PRR35, PRRC2A, PRUNE2, PRX, PSAT1, PSD, PSMD11, PTCH2, PTPA, PTPN21, PTPRQ, PTPRR, PWP1, QRICH2, RAD51AP2, RAPGEF1, RASGEF1B, RASSF4, RAX, RBFOX2, RBM20, RBM38, RERE, RFK, RFXAP, RGMB, RGS11, RGS12, RGS20, RGS3, RHBDL1, RHOF, RHOT2, RIOK2, RNASEH2B, RNF157, RNF43, RNF8, RP1L1, RPAP3, RPGRIP1, RPN2, RPRD1A, RUNDC3B, RWDD4, SAMD13, SAMD15, SAMD4B, SARDH, SARM1, SAXO4, SAXO6, SCAF1, SCARA5, SCMH1, SCN4A, SCP2, SCRIB, SCUBE1, SDC4, SEC14L1, SEL1L2, SEL1L3, SELENOW, SELPLG, SEMA5A, SEMA6C, SEPTIN9, SERINC4, SERPINE1, SETD1B, SETD2, SFTPC, SFXN2, SGCG, SH2B1, SH3BP1, SH3PXD2B, SH3RF2, SHARPIN, SHH, SHROOM2, SHROOM3, SIRAL2, SIRT6, SKI, SLC12A1, SLC22A5, SLC23A3, SLC24A3, SLC25A19, SLC26A2, SLC29A2, SLC2A4RG, SLC34A1, SLC35F3, SLC38A10, SLC38A7, SLC39A14, SLC3A2, SLC41A2, SLC45A4, SLC5A9, SLC68A1, SLC6A13, SLC6A7, SLC71A1, SLC7A4, SLC8B1, SLCO2B1, SLCO5A1, SLIT2, SMTN, SNAP47, SNCAIP, SNED1, SNRK, SNX17, SNX4, SORCS1, SP8, SPAG17, SPAG7, SPART, SPATA2L, SPDL1, SPEG, SPEN, SPG11, SPINK5, SPNS2, SPOUT1, SRM, SRRT, SSR1, ST6GALNAC6, ST8SIA4, STAB2, STARD9, STAT3, STK36, STN1, STOML3, STPG3, STS, STX18, STX1A, STX5, SUCO, SUGP1, SULF1, SUPT5H, SUSD4, SVOP, SYBU, SYCN, SYNE1, SYNGAP1, SYNJ2, SYNM, SYT6, TAAR1, TAB1, TAF6L, TANGO6, TAOK2, TAPBPL, TAS2R38, TASOR2, TBC1D2B, TBCD, TBCE, TBL3, TBX4, TCF20, TDRD1, TDRD3, TDRD6, TEAD3, TEF, TEK, TENM2, TENM4, TENT5B, TEP1, TEPSIN, TERT, TESPA1, TET1, TET3, TEX14, TEX15, TEX2, TFAP4, TGS1, THADA, THBS4, THNSL2, THSD7B, TIE1, TLCD3B, TLR3, TLX2, TM6SF2, TMCO4, TMED1, TMEM108, TMEM119, TMEM135, TMEM165, TMEM181, TMEM229B, TMEM240, TMEM270, TMEM59L, TMEM82, TMEM8B, TMEM9, TMPRSS2, TMTC2, TNNI3, TNS1, TOE1, TOGARAM2, TOM1L2, TOP1MT, TOP2B, TOP3A, TOPAZ1, TOR2A, TP53I11, TP53I13, TPBGL, TPRG1, TRAPPC9, TRIM15, TRIM35, TRIM46, TRIM55, TRMO, TRMT44, TRPM1, TRPM2, TSC1, TSG101, TSHZ2, TSNARE1, TSPAN32, TSPAN8, TTC22, TTC27, TTC7A, TTF1, TTI1, TTYH2, TUBGCP5, TUBGCP6, TULP4, UBR4, UCHL5, UCP2, UNC13D, UNC79, UNCX, UPK1B, USP30, USP36, VARS1, VDR, VEPH1, VGF, VGLL2, VIL1, VIPR2, VRTN, VSIG2, VWA5A, VWA8, WBP2, WDCP, WDR37, WDR59, WDR97, WNK4, XG, XIRP1, XPC, XRN1, XRN2, YAE1, YRDC, ZBP1, ZC3H4, ZCCHC9, ZDHHC22, ZFPM1, ZFYVE26, ZMYND8, ZNF341, ZNF384, ZNF467, ZNF513, ZNF521, ZNF608, ZNF646, ZNF746, ZSWIM8
